Paper: PMC10604446 (part 13 of 13)
Gene lists read by software from the paper's tables and supplementary files (Rummagene). Names were converted to human gene symbols, whatever the organism studied; row order is not kept.

Column: 12864_2023_9756_MOESM9_ESM.xlsx-S50_LIHC_Old-GENEID
Caption: Supplementary Material 9
Genes (2038): A1BG, A2M, A4GALT, AADAT, ABAT, ABCA1, ABCA3, ABCA4, ABCA7, ABCA8, ABCB9, ABCC1, ABCC10, ABCC4, ABCC5, ABCC9, ABLIM2, ACAA1, ACAA2, ACACB, ACAD11, ACADM, ACADS, ACADSB, ACAN, ACAT1, ACAT2, ACBD6, ACE, ACOX2, ACSL1, ACSL4, ACSL6, ACSM3, ACSM5, ACTG2, ACTN2, ACVR1C, ACYP1, ADAM12, ADAM15, ADAM22, ADAM23, ADAMTS1, ADAMTS13, ADAMTS16, ADAMTSL2, ADCK1, ADCK5, ADCY6, ADGRA3, ADGRG2, ADGRG6, ADGRG7, ADGRL1, ADH1A, ADH1B, ADH4, ADH6, ADK, ADM, ADM2, ADRA1A, ADRA1B, ADRA2B, ADRA2C, AFM, AFP, AGL, AGMAT, AGPAT4, AGTR1, AGXT, AGXT2, AIF1L, AIFM3, AJM1, AKR1B10, AKR1B15, AKR1C2, AKR1C3, AKR1D1, AKR7A3, ALB, ALDH2, ALDH3A1, ALDH6A1, ALDH8A1, ALDOA, ALDOB, ALKBH6, ALPK3, ALPL, ALS2CL, AMBP, AMDHD1, ANGPT1, ANGPT2, ANGPTL1, ANGPTL6, ANKRD1, ANKRD13B, ANKRD29, ANKRD52, ANKRD65, ANKS1B, ANKS3, ANLN, ANTXR2, ANXA10, ANXA2, ANXA2R, ANXA3, AOC1, AOX1, AP1M2, AP5Z1, APBB3, APLN, APLP1, APOA1, APOA5, APOBEC3B, APOF, APOH, APOLD1, AQP3, AQP7, AQP8, ARFGEF3, ARHGAP10, ARHGAP11A, ARHGAP20, ARHGAP22, ARHGAP28, ARHGAP33, ARHGAP39, ARHGAP4, ARHGEF11, ARHGEF26, ARHGEF37, ARHGEF39, ARID3A, ARID3C, ARK2C, ARL16, ARRDC2, ASAP2, ASF1B, ASIC1, ASIC3, ASNS, ASPA, ASPDH, ASPG, ASPH, ASPHD1, ASPM, ASPSCR1, ASS1, ATAD2, ATAD5, ATAT1, ATF3, ATP10A, ATP1A2, ATP1B2, ATP6V1C1, ATP6V1C2, ATP8B3, AURKA, AURKB, AVPI1, AVPR1A, AXIN2, AXL, AZGP1, B3GNT5, B4GALNT1, BACH2, BAIAP2L2, BARD1, BASP1, BBOX1, BCAN, BCAP31, BCAS1, BCAS4, BCAT1, BCHE, BCKDHB, BCL3, BCL9, BCO2, BDH2, BEX2, BFSP1, BGN, BHLHE40, BHMT, BICD1, BICDL1, BIK, BIRC5, BKGD, BLM, BLNK, BLVRA, BMP4, BMP8B, BOP1, BRCA1, BRCA2, BRICD5, BRIP1, BRME1, BRSK1, BTN2A2, BTNL9, BUB1, BUB1B, C11orf96, C12orf75, C18orf54, C1QC, C1QL1, C1QTNF1, C1QTNF3, C1QTNF6, C1R, C1RL, C1S, C1orf162, C1orf198, C1orf35, C20orf204, C20orf96, C21orf58, C21orf91, C2orf92, C4orf46, C5AR1, C5orf34, C6, C7, C8A, C8B, C8orf33, C8orf76, C9, C9orf152, CA12, CA2, CA5B, CA9, CABYR, CACNA1C, CAD, CAMK2N2, CAMK4, CAND2, CAP2, CAPN12, CASQ2, CASTOR2, CAT, CATSPER2, CAVIN3, CBFA2T3, CBLN1, CBR3, CBR4, CBX2, CBX8, CCDC102B, CCDC112, CCDC138, CCDC14, CCDC163, CCDC170, CCDC183, CCDC187, CCDC24, CCDC28B, CCDC3, CCDC34, CCDC38, CCDC71L, CCDC80, CCHCR1, CCL14, CCL2, CCL20, CCL25, CCL3, CCL4, CCL4L2, CCN1, CCN3, CCNA2, CCNB1, CCNB2, CCNE1, CCNE2, CCNF, CCNO, CCR1, CCSAP, CCT3, CD109, CD14, CD163, CD163L1, CD180, CD1D, CD200, CD226, CD24, CD244, CD274, CD300A, CD300E, CD302, CD34, CD4, CD5L, CD69, CD83, CDA, CDC20, CDC25A, CDC25B, CDC25C, CDC37L1, CDC45, CDC6, CDC7, CDCA2, CDCA3, CDCA4, CDCA5, CDCA8, CDH11, CDH13, CDH19, CDH24, CDHR2, CDK1, CDK5, CDK5R1, CDKN2A, CDKN2B, CDKN2C, CDKN3, CDNF, CDS1, CDT1, CELSR3, CEMIP, CENPA, CENPE, CENPF, CENPH, CENPI, CENPK, CENPL, CENPM, CENPO, CENPP, CENPQ, CENPU, CENPW, CENPX, CEP131, CEP152, CEP250, CEP41, CEP55, CEP72, CETP, CFAP43, CFI, CFP, CGREF1, CHADL, CHAF1A, CHAF1B, CHEK1, CHKA, CHML, CHRM3, CHRNE, CHST1, CHST7, CHTF18, CIART, CIB2, CILK1, CILP, CIP2A, CISH, CITED2, CKAP2, CKAP2L, CKB, CKS1B, CKS2, CLCN2, CLDN15, CLEC3B, CLGN, CLIC5, CLIP2, CLN3, CLSPN, CLSTN2, CLTCL1, CLTRN, CLYBL, CMTM6, CMYA5, CNDP1, CNGA1, CNIH4, CNNM1, CNTN4, CNTNAP1, CNTNAP3, CNTNAP3B, CNTNAP4, COA6, COBLL1, COCH, COG2, COL15A1, COL1A1, COL21A1, COL4A1, COL4A2, COL5A3, COL7A1, COL8A1, COLEC10, COLEC11, COLEC12, COMP, COX4I2, COX7B2, COXFA4L2, COXFA4L3, CP, CPAP, CPEB3, CPED1, CPLX1, CPLX2, CPNE7, CPT1C, CPT2, CPXM1, CRACDL, CRHBP, CRIP3, CRIPTO, CRISPLD2, CRLF1, CRYBG2, CRYGS, CSF3R, CSMD1, CSMD2, CSPG4, CSPG5, CSRNP1, CSRP2, CTAG2, CTHRC1, CTNNA3, CTSV, CTXND1, CUEDC1, CUL7, CX3CR1, CXCL10, CXCL11, CXCL12, CXCL14, CXCL2, CYP17A1, CYP1A2, CYP26A1, CYP2B6, CYP2C18, CYP2C8, CYP2C9, CYP39A1, CYP4A11, CYP4A22, CYP4F2, CYP4V2, CYS1, DAGLA, DAPK1, DAPK2, DBF4B, DBH, DBN1, DBNDD1, DBT, DCAF13, DCAF4L2, DCN, DCST2, DCUN1D3, DDIAS, DDX11, DDX39A, DDX39B, DEPDC1, DEPDC1B, DEPDC7, DHODH, DHRS2, DHX34, DIAPH3, DIPK1B, DIPK2B, DIRAS3, DISP2, DLC1, DLG2, DLG5, DLGAP5, DLK2, DLL4, DMD, DMGDH, DNA2, DNAH1, DNAH11, DNAH14, DNAH17, DNAJC12, DNAJC25, DNAJC6, DNALI1, DNASE1, DNASE1L3, DNM3, DNMT1, DNMT3A, DNMT3B, DOCK8, DPF3, DPT, DPYD, DRC10, DRC7, DSCC1, DSE, DSN1, DTL, DTNA, DTX1, DTYMK, DUOX1, DUSP1, DUSP12, DUSP14, DUSP5, DUSP6, DUSP9, DYDC2, DYNC1I1, DYNLT2B, E2F1, E2F2, E2F5, E2F7, E2F8, EBF1, EBF2, ECHS1, ECM1, ECT2, EDIL3, EDNRB, EEF1A2, EFCAB12, EFNA3, EFNA4, EGLN3, EGR1, EGR2, EGR3, EHD3, EHHADH, EHMT2, EIF5A2, ELFN2, ELOVL2, EME1, EME2, EMILIN1, EML6, EMP1, EMX1, ENAH, ENC1, ENO3, ENTPD2, ENTREP3, EPB41L4B, EPHA2, EPHB2, EPHX2, EPPK1, EPS8L3, ERCC6L, ERFE, ERLIN1, ERRFI1, ESCO2, ESM1, ESPL1, ESR1, ETFDH, ETS2, ETV4, EXO1, EYA2, EZH2, F11, F13A1, F2RL3, F3, F9, FAAP24, FABP4, FABP5, FAH, FAHD2A, FAM111B, FAM133A, FAM13A, FAM13C, FAM149A, FAM167B, FAM171A2, FAM171B, FAM180A, FAM222A, FAM229A, FAM229B, FAM3B, FAM50A, FAM53A, FAM53B, FAM78B, FANCA, FANCC, FANCD2, FANCE, FANCG, FANCI, FAP, FAT1, FAT4, FAXDC2, FBF1, FBLIM1, FBP1, FBXL16, FBXL18, FBXL6, FBXO2, FBXO32, FBXO43, FCGR2B, FCN1, FCN2, FCN3, FEN1, FERMT1, FEZ1, FGA, FGB, FGD1, FGF12, FGF13, FGG, FGL2, FGR, FHL2, FIGNL1, FIRRM, FITM1, FLAD1, FLNC, FLVCR1, FMO1, FNDC10, FNDC4, FNIP2, FOLH1, FOS, FOSB, FOSL1, FOXC1, FOXD2, FOXF1, FOXK1, FOXM1, FOXN4, FOXO1, FOXS1, FPR1, FPR3, FRMD3, FRMD4B, FRMD6, FRZB, FSD1L, FSTL4, FTCD, FUT2, FXN, FXYD1, FZD6, G6PD, GABRD, GABRE, GADD45B, GADD45G, GAL3ST1, GAL3ST4, GALNT10, GALNT18, GAREM1, GAREM2, GAS1, GASK1A, GATA3, GATM, GBA1, GBP2, GC, GCDH, GCH1, GCHFR, GCK, GCNT3, GDAP1, GDPD3, GFI1, GGH, GGT5, GHR, GINS1, GINS2, GINS3, GINS4, GIPC2, GJA5, GJC1, GLA, GLDN, GLI4, GLMP, GLS2, GLUD1, GLUL, GLYAT, GLYATL1, GMNN, GNA14, GNAL, GNAO1, GNAZ, GNB1L, GNE, GNG4, GNPNAT1, GOLGA6L9, GOLGA8A, GOLGA8B, GOLM1, GOT1, GOT2, GPAA1, GPAT2, GPAT3, GPATCH4, GPC3, GPHN, GPIHBP1, GPM6A, GPR137C, GPR146, GPR158, GPR35, GPR65, GPRIN1, GPSM1, GPSM2, GPT2, GRAMD1A, GRAMD1C, GREB1, GRHPR, GRIN2B, GRK3, GSTA4, GSTM5, GSTZ1, GTF2IRD1, GTPBP2, GTSE1, GUCY2C, GYS2, H1-2, H2AC11, H2AC8, H2AX, H2AZ1, H2BC11, H2BC12, H2BC15, H3C10, H4C8, H4C9, HAAO, HAGHL, HAMP, HAND2, HAO1, HAO2, HAPLN3, HBA2, HBB, HCN2, HDAC11, HELLS, HERC5, HES1, HES4, HES6, HEY1, HEY2, HGF, HGFAC, HGH1, HHAT, HHIP, HIGD1B, HIVEP1, HJURP, HK2, HK3, HKDC1, HMCN2, HMGA1, HMGB2, HMGCL, HMGCS2, HMMR, HMOX1, HOGA1, HOMER3, HOOK1, HOXA10, HOXA13, HOXA3, HOXD8, HOXD9, HP, HPS5, HPX, HRAS, HRCT1, HROB, HS3ST3B1, HSD17B13, HSD17B2, HSD17B6, HSF4, HSPB1, HSPB8, ID1, ID2, IDNK, IDO2, IDUA, IER2, IFI27L1, IFI27L2, IFITM1, IFT80, IGF2BP1, IGF2BP2, IGFALS, IGFBP3, IGSF21, IGSF3, IKBKE, IKBKG, IL18R1, IL1B, IL1RAP, IL1RN, IL27, IL2RB, IL32, IL33, IL3RA, IL4I1, ILDR2, IMPDH1, INAVA, INCENP, INHBC, INKA1, INKA2, INMT, IQCC, IQCE, IQCH, IQGAP3, IRAK1, IRF2BPL, IRF8, IRX3, ISX, ITGA11, ITGA2, ITGA6, ITGA9, ITGB4, ITIH1, ITPKA, IVD, IYD, JAG2, JCAD, JCHAIN, JDP2, JPH1, JPT1, JRK, JUN, JUNB, KAT2A, KAZALD1, KAZN, KBTBD11, KCND3, KCNJ11, KCNJ15, KCNJ4, KCNJ5, KCNMB3, KCNN2, KCNN3, KCTD17, KCTD7, KDELR3, KDM6B, KDM8, KHDC4, KIAA0040, KIAA1549, KIAA1614, KIF11, KIF14, KIF15, KIF18A, KIF18B, KIF20A, KIF21B, KIF23, KIF24, KIF26B, KIF2C, KIF4A, KIF7, KIFC1, KIFC2, KISS1, KITLG, KLC2, KLF10, KLF11, KLF4, KLHL15, KLHL29, KLHL31, KLKB1, KLRD1, KMO, KMT5C, KNTC1, KPNA2, KPNA7, KRABD3, KRT17, KRT23, KRTCAP2, L3MBTL1, LAGE3, LAMA3, LAMA4, LAMB3, LAMC1, LAPTM4B, LCAT, LCN2, LDHD, LDLR, LDLRAD1, LEF1, LGI2, LHX2, LHX4, LIFR, LILRA2, LILRA5, LILRA6, LILRB1, LILRB5, LIMK1, LIN9, LINGO1, LMNB1, LMNB2, LMOD1, LONRF1, LOX, LOXL2, LPA, LPCAT1, LPCAT2, LPL, LRAT, LRG1, LRP12, LRP4, LRRC1, LRRC14, LRRC37A3, LRRC45, LRRK2, LRRN2, LTBP4, LTK, LY6E, LY6G5B, LYPD1, LYPD3, LYPD8, LYVE1, LYZ, LZTS1, MAB21L4, MACIR, MAD2L1, MAFF, MAFG, MAGEA1, MAGEA3, MAGEA6, MAGEC2, MAGEE1, MAMSTR, MAN1A1, MAN1C1, MANEAL, MANF, MAP1A, MAP2, MAP2K1, MAP2K3, MAP3K9, MAPK11, MAPK12, MAPK8IP2, MAPT, MARCO, MASP1, MAST1, MAT1A, MBL2, MBLAC1, MBNL2, MC1R, MCAM, MCC, MCHR1, MCL1, MCM10, MCM2, MCM3, MCM4, MCM5, MCM6, MCM7, MCM8, MCMDC2, MCTP1, MDFI, MDGA1, MDK, MECOM, MELK, MEOX2, MESP1, MESP2, MEX3A, MFAP3L, MFAP4, MFGE8, MFSD2A, MFSD6, MGAT3, MICB, MKI67, MLLT11, MLYCD, MMP1, MMP11, MMP19, MMP24, MMP9, MMRN1, MMS22L, MMUT, MND1, MNMIP1, MNS1, MOGAT2, MOGAT3, MPC1, MPEG1, MPP3, MPPED2, MPZ, MRAP2, MRAS, MRC1, MRO, MROH1, MROH6, MS4A6A, MS4A7, MSC, MSH2, MSH5, MSI1, MSRA, MST1, MSTO1, MSX1, MT1E, MT1F, MT1G, MT1H, MT1M, MT1X, MT2A, MTBP, MTCL2, MTFR2, MTHFD1, MTHFD1L, MTHFD2L, MTMR11, MUC13, MXD3, MXRA5, MYADM, MYBL1, MYBL2, MYC, MYEF2, MYO10, MYO15B, MYO16, MYO19, MYO1A, MYO1B, MYOM2, N4BP2L1, N4BP3, NAA10, NAA40, NAAA, NAALADL1, NAALADL2, NALF2, NAMPT, NANOS1, NAT1, NAT14, NAT2, NAT9, NAV3, NCAM1, NCAPD2, NCAPG, NCAPG2, NCAPH, NCKAP5, NCOA7, NCOR1, NDC80, NDRG2, NEB, NECAB3, NECTIN1, NEIL3, NEK2, NELFE, NES, NETO2, NEU1, NFAM1, NFATC4, NFE2L3, NFIL3, NGFR, NHSL3, NINJ2, NIPAL1, NKAIN2, NKD1, NKX3-1, NLRP1, NMB, NME1, NNMT, NOCT, NOL12, NOTCH3, NOTUM, NOX4, NPM2, NPY1R, NQO1, NR0B2, NR2C2AP, NR3C2, NR4A1, NR4A2, NR4A3, NRCAM, NRG1, NRIP2, NRM, NRXN3, NSMCE2, NSUN6, NT5DC2, NT5E, NT5M, NTAQ1, NTM, NTN4, NUDT1, NUDT17, NUF2, NUPR1, NUSAP1, NXPE3, NXPH4, OAZ3, OGDHL, OIP5, OIT3, OLFML2A, OLFML2B, OLFML3, OR2I1, ORC1, ORC6, ORM1, ORM2, OSBP2, OSBPL3, OSGIN1, OSR2, OTUB2, OTX1, OXCT1, P2RY13, P3H2, P3H4, P4HA2, PABPC1L, PACC1, PACSIN1, PAFAH1B3, PAGE4, PAIP2B, PAMR1, PANK1, PAQR4, PAQR5, PAQR6, PAQR8, PARM1, PARPBP, PARVB, PAX8, PBK, PBLD, PCBP4, PCDH17, PCDH9, PCDHB14, PCDHB16, PCDHGA2, PCK1, PCK2, PCLAF, PCNA, PCNX2, PCOLCE, PCSK5, PDCD1LG2, PDE2A, PDE4C, PDE6G, PDE7B, PDGFA, PDGFRL, PDLIM7, PDSS1, PDZD2, PDZK1IP1, PEA15, PEG10, PELI2, PEMT, PEX11G, PFDN6, PFKFB2, PFKFB4, PGBD1, PGGHG, PGLYRP2, PGM1, PGP, PHF19, PHGDH, PHLDA1, PHLDA3, PHPT1, PHYH, PHYHIPL, PI15, PIAS3, PIEZO2, PIF1, PIGC, PIGU, PIGV, PIK3C2B, PIK3R2, PIM1, PIM3, PIR, PITX1, PKDCC, PKIB, PKM, PKMYT1, PKN3, PLA2G4C, PLA2G6, PLA2R1, PLAC8, PLAG1, PLAUR, PLCB1, PLCG1, PLCH2, PLCXD3, PLEKHA4, PLEKHG4, PLEKHH1, PLEKHN1, PLG, PLGLB1, PLGLB2, PLIN2, PLK1, PLK3, PLK4, PLOD3, PLP2, PLPBP, PLPP3, PLPPR1, PLPPR2, PLSCR4, PLVAP, PLXDC1, PLXNA1, PLXNA3, PLXNC1, PNMA3, PNP, PNPLA7, PNRC1, POC1A, PODXL, PODXL2, POLA2, POLD1, POLE2, POLN, POLQ, PON3, POPDC2, PORCN, POU2AF3, POU5F1, PPM1E, PPM1K, PPOX, PPP1R15A, PPP1R16A, PPP1R35, PPP1R3B, PPP1R3C, PPP2R3B, PRAM1, PRC1, PRDM15, PRELID2, PRIM1, PRIM2, PRKAA2, PRKAR2B, PRKCB, PROCA1, PROS1, PROZ, PRR11, PRR18, PRR19, PRR36, PRR5L, PRR7, PRRG4, PRRX1, PRTFDC1, PSAT1, PSD3, PSMC3IP, PSMD4, PSPH, PSRC1, PTCD1, PTCHD4, PTGDR2, PTGES, PTGFR, PTGIR, PTGIS, PTGR3, PTH1R, PTH2R, PTK7, PTN, PTP4A3, PTPN14, PTPN3, PTPRN2, PTTG1, PXDC1, PXMP2, PYCR1, PYCR3, PYGB, PYGO2, PZP, QDPR, QRICH2, QTGAL, RAB11FIP4, RAB24, RAB3B, RAB3C, RAB3D, RAB6B, RAC3, RACGAP1, RAD51, RAD51AP1, RAD54B, RAD54L, RALGPS1, RAMP1, RANBP3L, RAP2A, RAPGEFL1, RARB, RASD2, RASGEF1B, RASGRF2, RASL12, RAVER2, RBIS, RBL1, RBM24, RBM3, RBMS3, RBP4, RBP7, RCAN1, RCL1, RDH16, RDH5, RECQL4, REG1A, REG3A, RELL2, REN, RETREG1, REXO5, RFC3, RFC4, RFX2, RFX5, RFXANK, RGN, RGS5, RHBDF2, RHBDL1, RHBG, RHCG, RHNO1, RHOB, RHPN1, RIDA, RIMS3, RIPK4, RIPOR3, RMDN2, RMI2, RNASEH2A, RND1, RND3, RNF125, RNF152, RNF157, RNF180, RNF43, RNFT2, ROBO1, RPL22L1, RPL36A, RPL39L, RPL8, RPS6KL1, RRM2, RTKN2, RTL9, RTN2, RUSC1, S100A1, S100A10, S100A8, S100P, SAA4, SAC3D1, SACK1D, SACK1H, SAMD11, SAMD5, SANBR, SAPCD2, SARDH, SASS6, SATB1, SBSPON, SCAMP3, SCAMP5, SCARA5, SCD5, SCGN, SCIMP, SCML2, SCN4A, SCN4B, SCP2, SCRIB, SDC4, SDK1, SELENOM, SELL, SELP, SEMA3B, SEMA3F, SEMA3G, SEMA4F, SEMA5B, SEMA6C, SEMA7A, SEPTIN3, SEPTIN5, SERPINA1, SERPINA10, SERPINA11, SERPINA12, SERPINA4, SERPINB8, SERPINB9, SERPINE1, SERPINF2, SERPING1, SERPINI1, SERTAD1, SEZ6L2, SF3B4, SFN, SFRP4, SGIP1, SGK1, SGMS2, SGO1, SGO2, SH3PXD2B, SH3RF3, SHBG, SHC3, SHCBP1, SHISA4, SHMT1, SIGLEC1, SIGLEC14, SIGLEC15, SIGLEC7, SIGLEC9, SIPA1L2, SIPA1L3, SIX1, SIX4, SKA1, SKA3, SKAP1, SLAIN1, SLC16A11, SLC16A3, SLC16A4, SLC16A5, SLC19A3, SLC1A3, SLC22A1, SLC22A10, SLC22A11, SLC22A12, SLC22A15, SLC22A4, SLC25A29, SLC25A47, SLC26A2, SLC26A6, SLC27A2, SLC27A5, SLC29A4, SLC2A2, SLC2A5, SLC2A6, SLC31A2, SLC35D1, SLC35E4, SLC38A1, SLC38A2, SLC38A4, SLC38A5, SLC38A6, SLC39A10, SLC39A14, SLC41A2, SLC44A5, SLC45A3, SLC45A4, SLC50A1, SLC51B, SLC52A2, SLC52A3, SLC5A11, SLC6A11, SLC6A2, SLC6A8, SLC6A9, SLC75A1, SLC7A11, SLC7A2, SLC7A6, SLC7A8, SLC8A1, SLC9A9, SLC9B2, SLC9D1, SLCO1B1, SLCO2A1, SMARCD3, SMC4, SMG5, SMG9, SMIM14, SMPD3, SMPX, SMYD2, SMYD3, SNAI2, SNCG, SNPH, SNRPB, SNRPE, SNX22, SOAT2, SOCS2, SOCS3, SOCS6, SOCS7, SORL1, SORT1, SOWAHA, SOX12, SOX6, SP5, SPAG4, SPAG5, SPARCL1, SPART, SPATA21, SPATA25, SPATC1L, SPATS2, SPC24, SPC25, SPDL1, SPECC1, SPINDOC, SPINK1, SPINK5, SPIRE2, SPOCK1, SPP1, SPRY2, SPRYD4, SPSB2, SPTBN2, SQLE, SRD5A1, SRD5A2, SRGAP1, SRGN, SRPX, SRRM3, SRXN1, SSC4D, SSC5D, SSR2, SSUH2, SSX1, ST3GAL6, ST6GALNAC2, STAMBPL1, STARD5, STC1, STC2, STEAP3, STEAP4, STIL, STK39, STK40, STMN1, STOX1, STPG3, STRIP2, STX11, STX1A, STXBP4, STXBP6, SUCNR1, SUCO, SULT1A1, SULT1C2, SVEP1, SYDE2, SYN1, SYNE1, SYP, SYTL5, TACC3, TACSTD2, TAFAZZIN, TAGAP, TAP2, TARBP1, TAX1BP3, TBC1D16, TBC1D31, TBX10, TBX15, TBXA2R, TCAP, TCF19, TCF21, TCIM, TCOF1, TDO2, TDRKH, TEAD2, TEDC2, TEK, TENT5A, TENT5C, TERT, TESC, TESMIN, TET1, TFAP2A, TFPI2, TFRC, TGFBR3, TGM3, THBD, THBS1, THBS4, THEM5, THY1, TIAM1, TICRR, TIGD1, TIGD3, TIGD5, TIGD7, TJP2, TK1, TKFC, TKT, TLCD1, TLCD4, TLCD5, TLDC2, TLE6, TLR4, TLX1, TMC5, TMC7, TMEM106C, TMEM120B, TMEM132A, TMEM150B, TMEM154, TMEM164, TMEM198, TMEM201, TMEM220, TMEM266, TMEM45A, TMEM74, TMEM74B, TMEM79, TMEM82, TMIE, TMPRSS2, TMSB10, TNFRSF11A, TNFRSF18, TNFRSF19, TNFRSF25, TNFRSF4, TNFSF15, TNFSF4, TNXB, TOMM40L, TONSL, TOP2A, TOP6BL, TP53I3, TP73, TPM2, TPPP2, TPX2, TRABD2A, TRAF2, TRAF5, TRAIP, TRAM2, TRIB1, TRIB2, TRIM11, TRIM16, TRIM31, TRIM45, TRIM59, TRIM6, TRIM65, TRIM71, TRIP13, TROAP, TRPM8, TSACC, TSLP, TSPAN12, TSPAN5, TSPAN7, TSPAN8, TSPYL5, TTC13, TTC36, TTC39A, TTC9, TTF2, TTK, TTLL3, TTLL4, TTR, TTYH3, TUBB4A, TUBE1, TUBG1, TXNRD1, TYMS, TYRO3, UBD, UBE2C, UBE2S, UBE2T, UBXN8, UCHL1, UCK2, UCN, UGT2B11, UGT2B7, UHRF1, ULK4, UQCC2, UROC1, USP21, USP49, USP54, UXS1, VAMP1, VASH2, VEGFD, VIPR1, VLDLR, VMO1, VNN1, VPS45, VPS72, VSIG10L, VSIG4, VSTM4, VWF, WDHD1, WDR62, WDR72, WDR76, WDR97, WEE1, WFDC1, WFS1, WHRN, WNK4, WNT11, WSCD1, XK, XRCC2, XRCC3, YBX2, YJEFN3, YPEL2, ZBED8, ZBTB12, ZBTB21, ZC2HC1C, ZC3H3, ZCCHC24, ZEB2, ZFP1, ZFP36, ZFP36L1, ZFP41, ZFPM2, ZG16, ZGRF1, ZHX1-C8orf76, ZIC2, ZIC4, ZIC5, ZKSCAN3, ZNF107, ZNF219, ZNF251, ZNF300, ZNF320, ZNF341, ZNF385C, ZNF385D, ZNF43, ZNF431, ZNF467, ZNF517, ZNF541, ZNF563, ZNF57, ZNF572, ZNF580, ZNF605, ZNF607, ZNF648, ZNF675, ZNF681, ZNF692, ZNF696, ZNF703, ZNF707, ZNF714, ZNF726, ZNF738, ZNF775, ZNF83, ZNF85, ZP3, ZSCAN16, ZSCAN31, ZSCAN9, ZSWIM5, ZSWIM6, ZWINT
